Source: Rummagene, which extracts columns of genes from supplementary tables. Genes are given as human symbols even where the study used another organism, and not in the table's order.

Genes (6): GATA4, HNF1B, NEUROG3, PDX1, PTF1A, SOX9
Column: fped-10-909648.nxml--Unnamed_0
Caption: molecular signaling comes from animal studies with the assumption that human development is similar. **Table 2**  Transcription factors and cell signaling involved in human pancreas developmentWnt/ β-cateninPDX1Sonic Hedgehog (SHH)PTF1AGATA4NEUROG3SOX9HNF1B

Paper: PMC9557127
